Paper: PMC3384534
Source: Rummagene, which extracts columns of genes from supplementary tables. Genes are given as human symbols even where the study used another organism, and not in the table's order.

Column: v1.xml-Table_1-Genes; v1.xml-Table_2-Genes
Genes (13): CXCL3 CXCL5 CXCL10 VEGFC CXCL6 ICAM1 VEGFA CCL2 CXCL9 HGF IL6 TNFAIP2 CXCL1
